Source: Rummagene, which extracts columns of genes from supplementary tables. Genes are given as human symbols even where the study used another organism, and not in the table's order.

Genes (7): PBRM1 CHD4 CHD8 ARID2 SMARCA4 CHD7 ARID1A
Column: v1.xml-Table_5_1-Remodeling_family

Genes (26): SMARCA2 DEK SMARCA4 DPF1 YY1 MBD2 RUVBL1 MRGBP GATAD2B VPS72 RBBP4 INO80 SMARCC1 KAT5 PBRM1 MTA3 SMARCE1 INO80C SMARCA1 TRRAP EPC1 CHD7 RUVBL2 BAZ1A INO80B DDX21
Column: v1.xml-Table_5_2-Remodeling_family

Paper: PMC4839282
